Paper: PMC2693446
Source: Rummagene, which extracts columns of genes from supplementary tables. Genes are given as human symbols even where the study used another organism, and not in the table's order.

Column: v1.xml-Table_1-Gene_Candidate
Genes (22): PTPN2, LYRM4, JAK2, ATG16L1, IL18RAP, STAT3, EMSY, ICOSLG, PTPN22, IL23R, ORMDL3, XBP1, MST1, CCR6, ITLN1, IRGM, ZNF365, CDKAL1, GCKR, PUS10, SLC22A23, TNFSF15
